Paper: PMC8535248
Gene lists read by software from the paper's tables and supplementary files (Rummagene). Names were converted to human gene symbols, whatever the organism studied; row order is not kept.

Column: genes-12-01475.nxml--DNA_Repair_Factor_s
Caption: key roles for RNA species, particularly miRNA, in mediating RIBE. Examples are summarised in **Table 3**  RNA species with dysregulated expression in exosomes or bystander cells upon irradiation and their contribution to RIBELIG4EGFRBCL2TGFB1-SOD2, TGFB1SOD1TGFBR1P21DAB2IPBCL2, CCND1, PIK3CAN FKB1, BRCA1
Genes (5): RAD51, H2AX, ATM, PRKDC, LIG4
